Paper: PMC12492836
Gene lists read by software from the paper's tables and supplementary files (Rummagene). Names were converted to human gene symbols, whatever the organism studied; row order is not kept.

Column: 12974_2025_3546_MOESM1_ESM.docx-0-Primary_Antibodies
Genes (6): CD68, PKM, PECAM1, PLIN2, ABCA7, PLIN3
